Paper: PMC11986514
Source: Rummagene, which extracts columns of genes from supplementary tables. Genes are given as human symbols even where the study used another organism, and not in the table's order.

Column: mmc3.xls-Sheet1-Symbol
Genes (162): P2RY4, CA12, CHRNA6, MMRN2, NR5A1, TYRP1, GNRH1, P2RX1, MUSTN1, POMC, COL3A1, HOXB4, CPXM2, TRABD2B, BCL2L11, NKX6-3, MYO18B, GABRR2, SCGN, TRPA1, SLC6A5, HYDIN, TRADD, FSHB, WNT6, DCN, SPP1, VGLL3, HOXC4, SLC7A2, SCML4, FBP2, GLP2R, FAM237B, SATB1, SLC30A3, TPM2, TMEM233, FOXD2, MYL9, SERPINB11, FBLN5, SLC24A1, XPNPEP2, DRC2, PMCH, MEOX2, OGN, CPED1, BDKRB1, SERPINF2, HOXD4, KIF2C, TRIM50, DRC3, CHADL, IP6K3, ITIH2, PADI2, CALHM5, MYH11, GEM, NKX2-4, GH1, MAB21L2, RHOG, SNTN, EPHA8, SRD5A2, GCH1, CRISPLD2, CDH17, NXNL1, SLC23A1, COL1A2, COL1A1, AGRP, CELF4, HOXA4, DPT, TNNC1, ACTB, ASCL1, CLEC3B, MC3R, SLCO1C1, ENO4, HOXB2, HOXA3, PRSS35, ATAD2B, DDC, C7, SYCP1, LMOD3, HOXB5, TCF24, MGP, TNNT3, STK16, HOXD3, HOXB3, CNN2, FAM180A, MYOM3, COL6A2, CLRN2, DES, FBLN2, FMOD, RBP7, CRYM, GATA6, CLDN14, GDA, ASB9, RASL12, SLC6A13, ADIPOQ, HSPB1, MEP1B, IL15, C17orf67, CDK2AP2, BCL2A1, ACTA2, PDGFRL, COL8A1, KLHL40, PPP1R17, LMOD1, PSTPIP1, TBX19, IYD, ABCA1, TULP1, PRDM11, MMP2, LUM, CCL19, KCNMB1, HDC, IGSF10, FOXD3, GSX1, TAGLN, INSYN2B, ADGRV1, UPP2, GLRX, TTR, FAT2, ENPP5, SLC18A2, ASPN, ATP6V1G3, COL13A1, TSHR, KCNU1, SLC18A1, TH, SLC17A8
